Source: Rummagene, which extracts columns of genes from supplementary tables. Genes are given as human symbols even where the study used another organism, and not in the table's order.

Genes (5): ABO, F11, F2, F5, FGG
Column: Datasheet1.docx-0-Gene

Paper: PMC10511882
